Paper: PMC11913593
Gene lists read by software from the paper's tables and supplementary files (Rummagene). Names were converted to human gene symbols, whatever the organism studied; row order is not kept.

Column: CTM2-15-e70276-s008.docx-2-Specificity
Genes (11): CCR7, CD14, CD19, CD27, CD38, CD4, CD8A, FUT4, IL6, IL7R, NCAM1
